Gene lists read by software from the paper's tables and supplementary files (Rummagene). Names were converted to human gene symbols, whatever the organism studied; row order is not kept.

Genes (76): ACSF3, ALDH1A2, ANK1, ANLN, ARHGEF10L, ARSG, ASAP1, ATP11B, BBS2, BCKDK, CACNA1D, CASS4, CCDC125, CCM2, CD1D, CELF1, CEMIP2, CEP170, CHCHD6, CLEC4F, COMP, CTSB, CUX1, DAP3, DENND1A, DTX3L, ELFN2, F13A1, FAM133B, FANK1, FOXN3, GFI1, GFPT2, GHSR, HHEX, HSF1, LAMB3, LEP, LHFPL4, LRRC74A, MAP3K6, METTL27, NAF1, NKD2, NPHP4, OCIAD2, PAX9, PDE4D, PIK3C2A, PPIL4, PRSS8, PTMA, PTP4A3, RARB, RASAL3, RFX8, SLC9A4, SNX8, SPAG16, TBC1D20, TFAM, TIAM1, TNRC18, TNS1, TRIM44, TRIM77, UBE2H, UMODL1, VILL, VIPAS39, VRK1, WDR26, WWP1, XK, XRRA1, ZSWIM5
Column: 13148_2025_1870_MOESM1_ESM.pdf-0-Unnamed_3

Genes (59): ABCG1, ADAMTS5, ALX4, ASAP1, C4orf54, CACNA1C, CALN1, CAMSAP2, CASS4, CDK1, CFAP97D1, CFLAR, CHCHD3, CSMD3, CUX1, ESPN, EVL, FAAP20, FAM124B, FBXO25, FGR, FSTL5, GABBR1, KIF26B, LAMA4, LEKR1, LRRC66, MCF2L, ME3, NUP107, PIK3R6, PITPNC1, PLCB4, PPP1R1C, PSMD6, QRFPR, SCUBE3, SEPTIN7, SHLD1, SLX4IP, SMARCA2, STOX2, TGFA, TGFBR2, TIAM1, TMCC2, TMEM266, TMIGD2, TRH, TYW1B, UROS, UVRAG, VAMP5, XK, ZC3H18, ZEB2, ZIC2, ZNF385D, ZSCAN21
Column: 13148_2025_1870_MOESM1_ESM.pdf-1-HUNK

Genes (35): ACOT7, ALG6, ANTXR2, ATP5MC2, CEP170, CHCHD6, CRBN, DNAJC17, DNAJC6, FYTTD1, HNRNPLL, IMMP2L, KAT2B, LAMA4, MICU1, MITF, MSANTD1, MSI2, NEK10, NGB, OR4E2, PAX5, PCDHGC4, PLEKHM3, PRR16, PRSS12, RUBCNL, SOCS6, SV2C, TMEM51, TRH, TYW1B, UBAC2, VWF, XK
Column: 13148_2025_1870_MOESM1_ESM.pdf-2-Unnamed_3

Genes (6): CEP170, CHCHD6, LAMA4, TRH, TYW1B, XK
Column: 13148_2025_1870_MOESM1_ESM.pdf-3-Unnamed_3

Genes (13): AOC1, BTBD2, C1orf159, CACNA1G, CNOT3, INTS1, NHERF2, PKHD1, PRXL2A, SDK1, THSD4, VPS53, XK
Column: 13148_2025_1870_MOESM1_ESM.pdf-4-Unnamed_4

Paper: PMC12032777
